Paper: PMC11756524
Source: Rummagene, which extracts columns of genes from supplementary tables. Genes are given as human symbols even where the study used another organism, and not in the table's order.

Column: fimmu-15-1456042.nxml-Table_1-Gene
Genes (5): MT-CO2, GAPDH, MMP13, CD163, CCL18
